Paper: PMC4703978
Gene lists read by software from the paper's tables and supplementary files (Rummagene). Names were converted to human gene symbols, whatever the organism studied; row order is not kept.

Column: srep18815.nxml--Gene_symbol
Caption: in human primary-airway epithelial cells by RNA-sequencing analysis. As shown in Fig. 1 and **Table 1**  Genes involved in epithelial-mesenchymal transition in HMGB1 treated primary human bronchial epithelial cellsOCLNTJP1CDH1VIMLAMA5SDC1DCS2ILKSPARCKRT19KRT14FN1FZD7TCF4FGFBP1BMP2SNAI2TMRFF1NOTCH1TWIST1MSNSERPINE1MMP2MMP9TIMP1PLEKTFPI2RGS2IL1RNS100-A4VPS13ACALD1
Genes (29): BMP2 CALD1 CDH1 FGFBP1 FN1 FZD7 IL1RN ILK KRT14 KRT19 LAMA5 MMP2 MMP9 MSN NOTCH1 OCLN PLEK RGS2 SDC1 SERPINE1 SNAI2 SPARC TCF4 TFPI2 TIMP1 TJP1 TWIST1 VIM VPS13A
